Paper: PMC10242868
Source: Rummagene, which extracts columns of genes from supplementary tables. Genes are given as human symbols even where the study used another organism, and not in the table's order.

Column: CAM4-12-11049.pdf-14-Unnamed_1
Genes (5): CCL18, IRF4, MIF, CCR2, RICTOR
